Gene lists read by software from the paper's tables and supplementary files (Rummagene). Names were converted to human gene symbols, whatever the organism studied; row order is not kept.

Genes (8): TRAF3IP2 RORC IL17RD IL17C IL17D IL17RA IL17RB IL17F
Column: v1.xml-Table_1-Genes

Genes (9): TRAF3IP2 IL17F IL17D IL17C IL17RB IL17RA IL17RD IL17B IL17A
Column: v1.xml-Table_6-Human_Gene

Genes (8): IL17D IL17F IL17A IL17RD IL17RB IL17B IL17C IL17RA
Column: v1.xml-Table_7-Molecule

Genes (5): IL17C IL17D IL17F IL17RD IL17B
Column: v1.xml-Table_8-mRNA_1

Paper: PMC3289104
